Gene lists read by software from the paper's tables and supplementary files (Rummagene). Names were converted to human gene symbols, whatever the organism studied; row order is not kept.

Genes (24): PDGFB, UBE2D1, DHX8, FBL, S100A6, ARL2, PLEKHA7, APOD, ZAP70, ANXA3, LILRA2, GCNT4, KIR2DL1, GOSR1, LY9, IER3, HSPA6, P2RX6, PPP2R3A, GBP6, PKDCC, BCL2L11, SNRPF, MRPL52
Column: 12967_2025_6366_MOESM2_ESM.xlsx-Table_S3-Table_S3_The_results_of_horizontal_pleiotropy_and_heterogeneity_for_these_24_genes; 12967_2025_6366_MOESM2_ESM.xlsx-Table_S3-Unnamed_2; 12967_2025_6366_MOESM2_ESM.xlsx-Table_S5-Unnamed_1; 12967_2025_6366_MOESM2_ESM.xlsx-Table_S6-Unnamed_1

Genes (9): PKDCC, GCNT4, FBL, SNRPF, LY9, APOD, PPP2R3A, GBP6, DHX8
Column: 12967_2025_6366_MOESM2_ESM.xlsx-Table_S4-Table_S4_The_SMR_results_for_single_SNP_genes

Genes (10): LY9, PKDCC, PPP2R3A, GCNT4, FBL, DHX8, APOD, GBP6, GOSR1, SNRPF
Column: 12967_2025_6366_MOESM2_ESM.xlsx-Table_S4-Unnamed_2

Genes (7): C5, COL6A2, IL18R1, FN1, PPP3R1, CNRIP1, IGFLR1
Column: 12967_2025_6366_MOESM2_ESM.xlsx-Table_S9-Table_S9_The_results_of_horizontal_pleiotropy_and_heterogeneity_for_these_5_genes; 12967_2025_6366_MOESM2_ESM.xlsx-Table_S9-Unnamed_2; 12967_2025_6366_MOESM2_ESM.xlsx-Table_S10-Unnamed_1

Genes (6): COL6A2, CNRIP1, FN1, PPP3R1, C5, IGFLR1
Column: 12967_2025_6366_MOESM2_ESM.xlsx-Table_S11-Unnamed_1

Genes (20): ANXA3, P2RX6, ARL2, KIR2DL1, BCL2L11, MRPL52, SNRPF, GOSR1, ZAP70, DHX8, PLEKHA7, FBL, HSPA6, GBP6, APOD, PPP2R3A, UBE2D1, IER3, PKDCC, GCNT4
Column: 12967_2025_6366_MOESM2_ESM.xlsx-Table_S19-Table_S19_MR_Results_of_24_genes_Sepsis_and_metabolites; 12967_2025_6366_MOESM2_ESM.xlsx-Table_S19-Unnamed_3; 12967_2025_6366_MOESM2_ESM.xlsx-Table_S20-Table_S20_Mediation_MR_analysis

Genes (3): COL6A2, IL18R1, C5
Column: 12967_2025_6366_MOESM2_ESM.xlsx-Table_S24-Table_S24_MR_Results_of_6_genes_Sepsis_28_day_death_and_metabolites_Mediation_MR_analysis

Paper: PMC11934817
